Paper: PMC11671464
Gene lists read by software from the paper's tables and supplementary files (Rummagene). Names were converted to human gene symbols, whatever the organism studied; row order is not kept.

Column: 18_2024_5541_MOESM1_ESM.docx-1-Antibody
Genes (12): TEX14, GAPDH, HFM1, DDX4, GOLGA2, ATP5F1A, TP53, TSG101, FOXL2, PARD6A, ANLN, RAC1
